Source: Rummagene, which extracts columns of genes from supplementary tables. Genes are given as human symbols even where the study used another organism, and not in the table's order.

Genes (59): ADA2 ATP6V1E1 BCL2L13 BCR BID C22orf39 CABIN1 CDC45 CHCHD10 COMT CRKL DDT DERL3 DGCR2 DGCR6 DGCR6L DGCR8 ESS2 GGT1 GNB1L GSTT1 GUCD1 HDHD5 HIC2 HIRA IGLL1 IGLL5 IL17RA KLHL22 LZTR1 MAPK1 MED15 MICAL3 MIF MRPL40 PEX26 PI4KA PPIL2 PPM1F RANBP1 RTL10 SDF2L1 SLC25A1 SLC2A11 SMARCB1 SNAP29 SNRPD3 SPECC1L TANGO2 THAP7 TOP3B TRMT2A TXNRD2 UBE2L3 UFD1 VPREB3 YDJC ZDHHC8 ZNF74
Column: mp2013156x1.xls-CNV22q-data-GENE
Caption: Click here for additional data file

Genes (58): ADA2 ATP6V1E1 BCL2L13 BCR BID C22orf39 CABIN1 CDC45 CHCHD10 COMT CRKL DDT DERL3 DGCR2 DGCR6 DGCR6L DGCR8 ESS2 GGT1 GNB1L GUCD1 HDHD5 HIC2 HIRA IGLL1 IGLL5 IL17RA KLHL22 LZTR1 MAPK1 MED15 MICAL3 MIF MRPL40 PEX26 PI4KA PPIL2 PPM1F RANBP1 RTL10 SDF2L1 SLC25A1 SLC2A11 SMARCB1 SNAP29 SNRPD3 SPECC1L TANGO2 THAP7 TOP3B TRMT2A TXNRD2 UBE2L3 UFD1 VPREB3 YDJC ZDHHC8 ZNF74
Column: mp2013156x1.xls-CNV22q-data-ensembl
Caption: Click here for additional data file

Paper: PMC3873028
